Source: Rummagene, which extracts columns of genes from supplementary tables. Genes are given as human symbols even where the study used another organism, and not in the table's order.

Genes (12): SNAI2 NANOG AXIN2 SIX1 PAX7 PAX3 TFAP2A FOXD3 MSX1 ZIC1 SOX2 SOX10
Column: fnmol-12-00139.nxml--Gene
Caption: PCR reaction was carried out using absolute standards, and normalized to β-actin levels. See **Table 3**  RT-qPCR primers used in this studyβ-ACTINCMYCNANOGOCT3/4BRYAXIN2PTC1SIX1SOX2TFAP2AZIC1MSX1PAX3PAX7FOXD3SOX10SNAI2

Paper: PMC6598745
